Paper: PMC12174535
Source: Rummagene, which extracts columns of genes from supplementary tables. Genes are given as human symbols even where the study used another organism, and not in the table's order.

Column: APJCP-26-905.nxml-Table_1-Gene
Genes (6): AIFM1, BAX, CASP3, NDUFA9, SDHA, VDAC1
